Source: Rummagene, which extracts columns of genes from supplementary tables. Genes are given as human symbols even where the study used another organism, and not in the table's order.

Genes (1114): MON1B EPB41L5 SLC25A27 IQCH GABARAPL2 MAP4K3 P4HB PSMD10 FREM1 PIH1D2 FITM2 PTPMT1 TXNDC11 ADTRP POMGNT1 CDKL1 ERMP1 TTC22 INTS6 ZFX MBNL1 AUP1 LARGE1 CABP4 CCR8 VPS26C CASR ANGPTL1 ASF1A INSR SGK1 DEF8 TBC1D19 TMEM131 PLCB4 RPS6KA1 SLC11A2 CIB1 CNPPD1 RPL3 CYP4V2 ASH1L ANGPTL2 RMND5B TPK1 TSTD1 FBXO15 PUS3 FCN3 CLEC4E TBL3 DLL1 RELCH SAMD12 ERLEC1 CFAP44 COA7 COMMD4 THADA GJA10 CD209 RBM7 FIBCD1 DDRGK1 EFR3A PIBF1 NT5C2 SLC38A7 NCAPD3 GLIPR2 PSAP YOD1 SPATS2 ATG7 SARNP NSFL1C GHSR ADGB LPAR1 DRAP1 INTS1 SLC35D4 ACP1 CEP83 TUBA1B SYDE2 TBC1D2B DNAAF4 AARSD1 FAR1 FAHD1 U2AF1 CCDC174 CSMD1 ATP10A HSP90AB1 SEC13 TSPAN13 ELOVL7 TACC2 DTWD2 GLG1 SPRY2 PCBP3 RGS21 SPCS3 WDR13 PNPLA2 EPC1 CALML3 VPS8 SLC35A2 CYP27B1 MED16 SMG6 DNM1 AGRN EVI5 SLC46A1 GRB2 RRM2B THOC6 LRRC24 UBE2U DCTD CDC45 PRMT6 CTR9 ZNF704 FGD3 RPL6 CMIP GSTO2 CPSF2 NSUN5 BRSK1 KLHL5 SMC2 TRDMT1 GSTM4 FAM78B SERINC3 KLHL27 APC2 CHMP1A ACBD3 NKRF MINDY3 HMX3 PPP1R2 RAB34 LIN52 USP7 UPB1 MFSD11 SLC35D3 ITGA8 REXO2 UBE2V2 DDX52 GLI3 ENC1 FBXO32 TTC14 CLEC4A TENT5C DAW1 TSTD2 PMS2 CWH43 USF2 HSPA1A HSPBAP1 STX1A ZMYND19 PPP2CA NOL10 LRRC23 BHMT HNRNPH3 TTC19 TLE4 SPATA4 THOC7 NUP43 ARG2 MIER1 HAGH EFHC1 HID1 PSD2 ARHGAP18 FABP6 NOAZFP ECI1 GAMT MADD TUT7 CFAP43 CNTN5 TNNC2 SUCLA2 DCLK3 PSMD11 PIPOX MORF4L2 AFG1L VCL ZFYVE19 UTP11 KIF23 CCDC178 WNK3 NECAP2 SDC2 CYBA LITAF GDF5 GART SCAND3 PI4KA PXK NICN1 KEAP1 SHMT2 PSMB1 PHF5A YY1 MCPH1 MAPK6 ACAP2 PFN4 LHFPL2 TFG LIPA PSME4 PLCL2 CNIH4 RAB28 SLC35C1 SRD5A3 TOR1AIP2 NUB1 ORC5 SRCAP EPB41L4A SYNRG RASAL2 TALDO1 SRPRB BOLL GTPBP3 NSMCE2 TPRA1 TACC3 TRPC7 NUDT14 TBCE CHRNA1 PPP6C ZMPSTE24 HDDC2 TFAP2D SNUPN SLC22A5 PTK7 POLH ERC1 PDIA5 ADPGK RCOR1 SRPK2 PODNL1 DIP2C ASCL3 FTH1 GSK3B TLL1 SAP30L GALNT12 SRY PRPF39 ZSWIM5 DPH2 MRPL27 YIF1B ADAT1 UBE2D2 CUL3 WHR1 APEX2 TPBG SLC52A3 POMP RPS17 NFIB SPAG8 CCNI HNRNPD RBM12B FLOT2 SLC16A12 DNAJC10 GGH ATP6V0A1 TGFBRAP1 CTH NDUFAF2 PHLDA3 NKX2-1 RAB27A ARHGAP15 CEP350 ATG12 PTK2 SVIL EXOSC9 DENND4C SAMD8 EDIL3 PEX1 MOCOS CEP135 NUP214 MRM1 AMD1 ISOC1 GPX4 NECTIN3 UTP15 TMEM86A GPSM2 CYP4B1 BCAP31 PMP2 RAB5A REXO4 HEXB UAP1 AIFM2 RPS6 ANKRD39 LSM1 POGLUT3 PI4KB WDR6 HPD CEP170 HSD3B7 ACSS1 ASNS HDAC2 ATR SELE NAA38 PRDX4 BOC CA7 THG1L ORC1 CIMIP2B DNAI2 PPARD JRKL AGMO LBP MEMO1 TMEM177 GADD45GIP1 NBEAL1 DEGS1 LRRC4C NFE2L1 MBTD1 CCNA2 MGAT5 SF3A2 AXIN2 SLC15A2 CHEK1 PTPN23 TP73 KIF17 ZNRD2 BOLA3 RTN1 ZFR MDH1 POLR2F RPL24 SDCCAG8 UFSP1 SNX7 RPL7A TNXB HNRNPA2B1 NR6A1 SERHL2 CYRIA RPL9 MEAF6 DNPEP RAPGEF6 GNAT3 MZB1 ADGRL2 TTC33 PRPF38B GNRHR SLC25A53 NKX2-3 MRPL28 RPL11 MRPL14 MAEA CES5A RALGPS2 INTS14 FGL1 MRPS5 RAB11FIP2 NRBP1 GOT2 EGR1 TOGARAM1 EIF3M MCM10 PIK3C2A GPS1 EMC2 SFRP5 SMARCA5 BICD1 SGMS1 SNIP1 CLIP2 TMEM135 EIF2B5 MRPL2 BMPER SLC6A14 MRPL42 CUL2 SLC30A1 NOX4 POLDIP2 ODC1 ATP6V1C1 PLA2G7 TIMM22 CERK SH2B2 SDR16C5 SLC60A2 YPEL5 AFDN ELF2 MGLL LRRIQ3 MFSD6L RIC1 RPN1 MAMDC2 SYPL1 SIRT1 PIM1 MMP21 MCM9 QRSL1 ARMC8 NUBP2 ATP1A1 SH3BGRL2 PLEKHH2 WNT16 HCCS HABP2 ECI2 RACK1 TTC7B A1CF OXNAD1 SSTR2 PARP2 ATP2A2 CTSB NPC2 DDX54 COL6A2 NDUFAF5 FEM1B METTL2A CRELD2 CHIC2 NOSTRIN MRPS30 RPS5 CDK17 CCN2 SBNO1 PGRMC1 PPP1R21 PORCN MMP17 VWF TMPO ASS1 ADGRG7 ST7 MTMR2 IMMT DAAM1 TMEM203 FKBP6 TBXT SF1 PLA2G4A GALT KLHL21 FAM184A PEF1 CROT MRPL12 ENPP1 B3GLCT PLK3 CALU UBXN7 HUWE1 PCSK2 MAP3K4 COPZ1 RGS7 FYN NAA10 UBFD1 NMRK1 APPL1 DDX49 KAT7 HIF1AN MED27 RPS6KB1 MPV17 LETM1 AP3S2 FRAS1 TGFBI CSNK1A1 TMEM38B KDM5A UNC5D KHK NAF1 SURF2 GALNT3 MED26 WSCD2 RSL1D1 GINS2 ADGRD1 NEK4 ZBED4 NAT10 MAPK15 XDH CR2 AP3B2 RGS19 CDC123 TM9SF4 MVD EIF4A3 ACAD9 PDE5A LRRC27 BIN3 ZNHIT1 DNAH7 CENPV TANC2 DHX38 THOC3 SNX9 MMP2 ALAS1 HSF2 PSMD1 SLC6A15 KLHL34 PPIP5K1 RALGAPB EML1 CAPRIN2 FOXK1 DENND11 FUT9 GLMN ARAP3 RPS26 CHEK2 ITGB1BP2 SDE2 UBR4 ECT2 SRR CBX1 SMYD3 TBC1D20 SLC25A28 NUDT1 CAMTA1 ARPC3 RPL12 CAPN7 CCDC6 CYP2R1 TP53I11 METTL18 AKAP13 MRPL1 MRPL17 FKBP7 ITIH2 RPL21 MAT1A RTTN KCNH7 FOXJ2 AQR CPB2 MPDZ CCDC89 JAM3 POLE4 DLST POLR3D SRFBP1 PRKAB1 RGN DDX46 TMBIM6 PARVA ABR IFT80 EPS15 DPH1 MOCS2 CAPSL CSNK1D PPP2R3A WDR59 ANKRD42 SPNS3 POLR2B COLGALT2 TUBB PTPRD DKC1 RPLP1 YEATS4 ATP8A1 LDLRAD2 MAP3K2 ANK2 OTOGL FZD5 SDR39U1 CARHSP1 SSU72 CKM HUS1 PNMA2 MAPK10 EPHA5 ALDH6A1 ZNF236 IKBKE EXOC7 AGTPBP1 UBE3D MME TMEM68 TBC1D25 HGSNAT RCC2 FRA10AC1 TMTC2 MAN2A1 DCAF8 FKBP2 TLK2 OSBPL9 ABCD2 NFS1 CNOT9 RPS27L CERS3 FLRT2 CUBN TUT4 GOLGA1 FNBP1 TLR6 TRPT1 AFTPH CYP20A1 MYCBPAP COPS7A SNRNP200 PTPN6 ITGA6 PARP16 APEX1 MED23 COL14A1 SLC38A10 TENT4B INPP5E TBC1D1 PPP3CA ACYP1 FAM76B MRPS26 SYTL4 HECTD2 SEC24A GLYR1 DICER1 NME5 PRSS38 DRAM2 USP36 CD63 SERPINC1 FCHO2 ZMYM1 MLST8 CPT1A NUAK1 PRCP ARL1 ANXA6 SOX6 PPP2R1A RNF14 MYO18A ELOVL6 RAB33A COQ5 AHI1 ADGRV1 PTTG1IP PITRM1 MORC2 RCHY1 SMARCC2 AUH TMEM94 KAT2A TTPAL FAM8A1 TTPA MED19 SPAG17 LRRCC1 ADRM1 CNOT8 SLC7A2 FBLN2 PRICKLE2 HHIPL1 URB1 PHACTR4 AURKA SCUBE2 NADSYN1 SRP68 GLO1 BAG3 CCDC83 LENG1 ASTL GMPPA HES1 SORD ETNPPL COPB2 IGHMBP2 NDST2 CD109 PPIG CIMAP1D FAT4 KARS1 FH PCSK7 RPS7 GMEB1 ROR1 CLTA COL22A1 H2BC3 PTBP2 PPP2R5D MPHOSPH8 NEK10 ABT1 KLHL23 E2F3 ZNF474 JOSD1 NOVA1 NPHP4 MYL7 EIF1 PIK3R3 TMEM163 ZCCHC9 MCAM LBX1 C3 CCNT2 NCLN DLC1 MYLIP MRPL53 BRF1 MPI MAMDC4 POLR3B ENDOG TMEM201 KCNH1 CNKSR3 WNT2B GFM1 FOXM1 SLC1A2 TTK CCDC86 SNX2 GPATCH2 GDI2 DNAJC21 RS1 SNX27 OMD PRKAR1A GJC1 HSPA8 PSMB4 SMG8 PGGT1B HADHA RPS10 NPAS4 USH2A MRM3 AAR2 SLC39A12 LARGE2 HOXC10 KDM4B DTD1 RFC2 SVEP1 CHCHD3 DRC7 SLC6A6 HPCA PPIL4 PPIL1 INTS13 MPHOSPH6 CRAT TMEM168 FAM13A GCKR MORN1 DAZAP1 SUPT7L RIOK1 RAB10 GOLGA2 CHST1 RAPH1 CCDC50 MOB3C MRPL16 MUS81 AKAP7 DRC11 MTSS1 ACO1 XRCC6 HOMER1 PPP1CC ADAMTS3 MRC1 ABCE1 SLC22A13 NOL12 RAD51D POLR2H KCTD2 ETNK2 LIPG MTR HUNK NCSTN SRP19 IGFALS GDPD4 OMA1 L2HGDH KRIT1 CEP95 PLCH1 DPY19L1 CYFIP2 RET HINT1 PEX12 GPX7 FCHSD1 SKIC2 GPR142 ARK2C ARPP19 KTI12 WIPI1 GALK2 FPGS HADHB CCDC42 DYRK1A ARL6IP4 CIMAP3 TIMP4 NFKBIA MYPN RPS9 AP1B1 TMEM184C SLC35B3 COG2 TSPAN15 BROX SYAP1 LNX2 GK RAB3C IST1 ABCA12 TTC13 TOP3B ACTA2 NCOA6 PLBD2 PPP1R12A CTNNA1 EGLN1 NDUFAF1 CCND1 DNTTIP1 ATP5F1D RCE1 MRPS18A SERPINI1 FBN1 CDK5RAP1 ZW10 ATP13A3 ENKD1 IFT52 SLC9A2 POLRMT POFUT2 NUMB SLC31A2 PFDN1 GSK3A EXOC4 COQ9 GLRX3 KAT5 TTC5 PKD1L2 MTMR10 AVIL IL17C SLC25A46 TARDBP ITK SLC10A3 DHRS7B PLA2G1B PRPS2 PGM2 PIGV NCKAP1 KCNJ6 LIN37 AHSA1 MICU2 LARP6 LSM3 MCFD2 ATAD5 DNM1L IDH3G COX6B2 RPL4 DCAF13 SEC16A MINPP1 EXTL3 PHF19 DNAH9 CHMP7 ALG5 DUOX1 SI CAPRIN1 PDIA4 DNAJA2 PDE9A DDX5 LIN7C ATP6V0B CAB39 TFPI H2AC7 FOCAD RABEP1 SART3 HSD17B4 H2BC1 HHEX REL TOP1 NDUFA9 ACMSD DPP10 WDR24 TOLLIP ACAD10 NAPG XPNPEP3 TRIM55 ANKRD13C INTS10 VPS33A SLC25A20 PFKM ZDHHC7 RNASEH2A GCH1 FRMD7 MIMS2 PTRH2 DPH6 MRPL21 RPAP3 SSNA1 SFPQ INPPL1 METAP2 ALYREF CACTIN SMARCE1 CHAC2 IRAK1 GUCY1A2 ASMTL MCEE SLC26A11 TMEM147 MMD MRPL13 RTF1 MOK GNAL PARN TUSC2 AK1 SPTLC1 DGKI TOPORS SLC25A25 ELSPBP1 CORO7 PPFIA2 TSPAN18 TMEM254 C2CD5 EXOSC3 HSP90B1 FOXN4 ATP5MC2 MAST2 NCBP1 CCDC146 RFC4 PRKAA2 ADAMTSL4 MRAS CCDC57 NYNRIN IPO5 ABCB11 BAAT JMJD7
Column: 41598_2023_47429_MOESM2_ESM.xlsx-Supplemental_Table_30-Unnamed_23
Caption: on the previously estimated genome size of 602 Mb (± 173 Mb))22 (Supplemental Table **S1**)  Supplementary Tables

Genes (487): YPEL3 NFU1 PARD6B MIA3 CPSF7 TBX1 CPNE2 IRX6 RPL22 MAK OMD CYFIP2 SIGIRR SEC16A DNAJC11 KRIT1 KLHL13 ACAD8 RFC3 XAB2 TMEM106B MACROD2 FTSJ3 CPAP MANBA SLC7A9 EPN2 YWHAQ TAPT1 ABHD17B GRAMD1B EPRS1 CFAP70 SURF2 MGST1 ZBTB44 ERCC1 RAD50 RAP1B CCNY CENPB HPGDS OXR1 ENDOU TMEM185A GTF2A2 RPS7 KPNA2 EMC10 PIGL DDX56 PARVA MIGA1 CPD UBE2N BNIP2 TRAIP HELQ MAP1LC3A STX16 MKRN1 CCNQ PPP6R3 EEF2 RRS1 FAM221B CLP1 RTN4IP1 PLK3 VAC14 MFSD6 STXBP3 CCDC77 TRAPPC2L NUDT7 ZBTB8B EDIL3 EXOC1 MAN2C1 MSL2 VPS50 PRPS2 OSTC RWDD3 FREM2 TLCD1 TNXB ATP8A1 ZBED5 ZNF711 EME1 RPS9 NECTIN3 WAC SLC28A3 FUBP1 TUSC2 NCOR1 CPSF4 ATP6AP2 GID8 GGH VPS41 TRIT1 CLNS1A SLC25A25 YLPM1 POGLUT1 DCTN5 AGK PRDX6 SH3BGRL3 MGLL SLC30A9 GLYR1 RNASEH1 CLK3 NDUFAF7 LNPEP FHDC1 MUC6 SCYL3 HAGH GMPPB RYR3 GNAT3 CD82 GAN TTLL4 ZCRB1 ELMOD1 RHAG BBS10 NFKB1 VPS28 FOXQ1 CLCN6 ZDHHC22 DNASE1 ARL3 ACER3 NCS1 RFT1 GRPEL1 PTBP2 ALKBH1 POLR1D EIF4G3 DOLPP1 XPA RPL3 SLC35B3 RBKS WASL PLSCR3 UTP14A DHRS13 TXN NIPSNAP3A EMC3 DPF2 TTN HSPA8 ATP5PF HARS1 COX5A KIAA1586 EXOSC5 UPRT TIMP2 BMP2K PIGO NPC1 NDUFA8 DNAJC9 SMYD3 PIK3CB SLC25A3 PTDSS2 AASDHPPT VPS11 ANAPC10 DHRS1 B3GAT1 SMARCAL1 LTA4H FBXW11 GABRG2 CMPK1 CTNND2 SCUBE3 OTUD1 RPS23 LARS2 PEX13 GPRC5B PI15 FABP12 ATP1A1 SLC9A7 ABR RPL23A ASAP1 OSBPL6 DNAJC18 STOM PARL TP53I13 PRC1 SMG7 CPLANE2 MYOM1 HMGCR DNAH5 ABCG1 RPRD2 PIM1 APP APIP UFSP2 OGDHL TTC8 CHRNB1 MED4 HOGA1 HIBCH DRC8 CHCHD3 RSPH1 B9D1 RPP21 GID4 CTDSPL2 VANGL1 TTPAL TCF4 TMPRSS9 PCNX1 MBNL1 LMBRD1 ADGRV1 CRELD2 LOXL3 DRC9 MYO1D NAXE RARB ATP6V1H PLA2G10 NOP16 DCAF7 TES TMPPE COQ7 SIX1 CCIN DHRS11 FAN1 GLB1L GALNT7 NDE1 CTPS2 PBRM1 ZIC4 MEF2A RPSA CD81 UFC1 HLCS OSGEPL1 PAF1 WIPI2 MRPS14 CFH POP1 NHEJ1 MGAT5 PIF1 SULT1C2 ITSN1 YEATS4 ARL6IP1 CA7 UPP1 KCTD9 PEX7 ZPR1 ENPP4 TMEM115 ITGA1 ALDH7A1 ZSWIM2 SLC35D1 RPL9 OTUD3 KAT8 RAD54L2 NEK10 TMPRSS6 DYNC2H1 SLC43A2 XDH SLC13A3 ZCCHC13 AP2A2 FRMD6 MYORG ATG4B NOTCH2 SYT15 ETFDH MAP3K7 ANKEF1 RPS14 ENY2 GHSR RTF1 WDR83OS GOLGA4 RBM8A MCF2L ITGB6 SAXO2 STAB2 CLTA CMC1 ABL2 SLC10A4 HAUS6 ITGB4 AVIL SRSF9 GALNS SFPQ GPAM TLCD4 FGF22 FKBP1B STIL RWDD4 ARFRP1 TSPAN2 MACF1 KYAT1 CCNL1 ECPAS TUBGCP6 UBE2I GLUL NFXL1 TCTN2 ITPKA PFDN4 RNF185 IFT54 RC3H1 CDK17 SMARCB1 PCBD1 CLDN14 SGSM2 ALMS1 ANKS6 GNPTG WDR45B SLIT2 GLRX2 KLKB1 SLC17A5 MRRF SPHK2 CLSTN1 SSTR2 HEMK1 TAGLN NARF KDM4B PRICKLE2 HSPA5 SLC9A2 NOXRED1 FAM20B C1QBP CERS3 FAIM2 RPRD1B MORF4L2 NKX3-2 COL12A1 MICOS10 NUP98 PLEKHM2 CLPTM1L SHC1 XPO5 SLC40A1 SMTN DPH5 UAP1 UROS SMAD2 RUNX2 SLC8B1 MCM8 PAPOLG TDRD9 FBXL8 RPL4 SEC24C ADAMTSL5 EIF4EBP2 CLPP CEP20 RGS7 DGKI PLA2G1B SLC25A44 LRRC4C MEST SPAG9 TERF2 PEX10 QKI ATP5F1C RIOK2 PDZK1 EXOSC1 PSMC3 SLC25A48 EXD3 CAMK2D LRP10 SNX27 SUB1 HPRT1 CALHM5 DHX15 EPB41L2 ADAMTS9 ROBO3 PRKRIP1 MMS19 PRKRA ADAMTSL3 SH3PXD2B CDK1 PLXNB2 PSAP LONP1 TP53I3 POLR1C SLCO4A1 MCAM USP8 CRB1 ERCC4 AIMP1 OTOGL ICA1 KBTBD2 CD109 GTF3C3 RPS16 PHAX PRPSAP2 FANK1 DDX6 RAN TMEM17 RCAN2 EIF3E TONSL NUP160 CHEK1 PIP5KL1 SRSF2 WDR49 TCTN3 SLC22A4 RAB34 VPS13D PPP4C CCN1 TOMM22 SNRPC GTF2B EVA1C
Column: 41598_2023_47429_MOESM2_ESM.xlsx-Supplemental_Table_31-Unnamed_23
Caption: on the previously estimated genome size of 602 Mb (± 173 Mb))22 (Supplemental Table **S1**)  Supplementary Tables

Genes (607): KIF17 ARCN1 KIAA1586 ACOX1 CHEK2 GBE1 ABCB11 TTC21B KPNA6 CTSA DDO TPBG LFNG SVIP PANK1 KDM4B HACL2 ARHGAP5 SLIT2 HPCAL4 RPL9 GNRHR UBE2N DCBLD2 CAMK1G TACO1 UROD GRP GPD2 AKAP7 WIPI2 AFG3L2 RFK STX1A UBXN4 ABHD12 PIR NUP37 DRC5 MVK TEP1 GALNT7 RPL36 ITGB4 SNAI2 CDA PKD2 FHIP2A ERGIC1 ROCK2 MED25 CWC27 GEMIN2 OGFOD1 IFI30 P4HB USP19 TUT4 ELSPBP1 WDR48 SPATS1 GNB1L PCNX3 SIK3 BLOC1S1 PI15 FOXA2 PHOSPHO2 ADIPOR1 METTL6 USP53 GSK3B ACOT11 SGF29 TNXB GSK3A MBD3 MRPS23 CFAP58 RAD18 CRELD1 PASK SLC16A12 RNF122 DNAH6 ABCA5 UBE2W CEACAM1 QSOX1 SFPQ FEN1 DCPS CDK5RAP3 SNRPA1 DTX3L FAM204A RCC1L RBMX RHOA IDH1 RANGAP1 CHMP6 FAT4 EFTUD2 ISCA1 RNF121 SORCS3 AFG2A TIMP2 XPO6 HSDL2 TCTN2 GYG1 WDR49 SLC12A8 MPC1 LRRC51 GPR84 TMPRSS15 BNIP1 RPL26 IGSF10 F7 FEZF2 NT5C2 PPME1 SLC25A27 XRN1 ABITRAM ZNF532 MRPS18C SLC38A12 ZBTB41 STARD5 GGH CCDC25 SLC23A2 HSP90B1 ATXN1 GAN PIWIL2 NOD2 CASP8 ASTL HASPIN IRF6 MMP9 PRKCQ MYO10 FOXN3 FBXO8 CSTA USH2A UNC50 ANGPTL2 DNAAF3 FBXO16 MCM3AP ASB2 KLHL30 MRPS12 GALNT12 KARS1 DCK GSS MLXIP IGSF9B NDOR1 RAB11FIP2 NDUFB5 POLR1A SPNS3 RALA PABPC1L LIPG CSDE1 WDR17 MCM10 RPL13A ARHGAP45 MIA3 DDX20 WEE1 MOCOS FLRT2 RPS7 GSPT1 DAZAP2 UFL1 RNASET2 KDM4C BAAT RPS20 RHOU LRRFIP2 LAMB1 PAH TPM1 RRS1 ZC4H2 UBP1 IDS EFHD1 TBCK PARP14 SLC22A4 FUCA2 DUOXA2 PAPSS2 CD109 RBBP5 DCLRE1A PTPRK UST DAZAP1 GATD1 KBTBD4 FGA EIF4E SLC17A5 TMEM138 WDR76 SEMA4A RBM7 OGFOD3 WBP1L HEXB CDC40 TYW1 SLC25A22 COPS6 DMRTA2 KIF1B TLR8 GALNT3 TOGARAM2 RXFP3 SEC16A SWAP70 STOM UVRAG UBE2A LARP1B SPG7 POLR3C RPL34 CCDC40 ARHGEF10 AHSA1 CNTLN SGSM3 CLDN14 CWC25 FBXO9 DNAJC21 NR6A1 SVEP1 SLC25A4 DEPTOR MAP2K5 FLVCR1 ADGRL2 HOXA3 TDRD12 CLDN7 RPL17 GAPDHS GAREM1 ARL5B FABP6 TMEM205 CEP72 RPS15 POLR2E CAPZA2 SPDL1 GPN1 RNASEH2B SPATA17 WDR20 ADGRG1 ATG3 C6 GALNT11 BIN3 GAS2L1 GAK VDR PTEN OVCH1 ZFR ATP9B KEL ADAM10 ARFIP1 CFAP210 IDE TMED9 RAC1 CHKA CCT6A SEMA5A CLIP4 UBASH3B EED UCHL5 FIBCD1 BCL2L1 SLC44A2 FOCAD ANKRD10 MARS2 GJC1 F13B KCNJ6 SSTR2 MVP CASP6 FGFR4 G2E3 MRTFA FLNB KLHL27 CLTC TIAL1 PPIB PRSS3 DCAF1 HYPK QDPR POLD3 CCT5 PRSS38 KPNA3 NDUFS4 TPO ANGEL2 FAM124A DSP RET AARS2 DECR2 MYO1B MGST3 BIRC2 TTC29 TBX18 MRPL4 NDUFS7 INTS2 ZRANB1 MRPS7 FLAD1 SLC30A5 ARPC2 EEF1G EEF1AKMT2 NFAT5 RSU1 GMEB1 NSMCE4A ZBBX LMBRD1 PAM DNAJC2 SPATA13 MYH3 CHEK1 DHX34 SLC25A1 LZTFL1 MTERF4 CFH EHHADH ABHD11 DOCK5 SORBS1 TMC4 TEKT1 DNAH7 PREB DCTN6 CCDC169 HNRNPK SSH2 MTFMT BABAM2 ZNF341 EBF1 ARID1B COL6A2 INTS7 COG4 EEF2K PPM1A ADARB1 PEX6 MME SLC50A1 NFXL1 ODF2 MLH1 QTRT1 MRPL48 SH3PXD2B CHAC1 PRR14 PRDX1 PPP6C LIMS2 WNT16 RPS6KB1 ASAH1 DNAJC4 RPL24 EXOC3 MRPL43 GHSR TMEM129 MRGBP MCM3 TRAM2 SNRPD2 RPS8 ACP6 SLC9A8 ADA TOMM20 CAMKK2 PMM2 MKLN1 TAF9 FAM184A CSTF2 DCP2 ABCB9 CSMD1 RSL24D1 CFAP91 DENND3 AAGAB STOML2 CEP19 DDX10 RPAP1 WDR44 RGS14 USO1 RAB3GAP1 RPF2 CADPS2 METTL1 PIGT TMPRSS9 CCDC93 PEX13 SNU13 ETFRF1 ANGPTL6 OTUD1 DHDH ADAMTS9 ALDH3B2 EIF2AK4 CLEC16A RAI14 ESRP1 TLR2 RPS18 REL LRRC28 CSTF3 ITPR2 SQOR HAGH UBQLN2 TATDN3 ECE2 PTPN21 MMP13 ADGRG7 EPRS1 UPB1 IFT81 NUDCD1 CANT1 MMP2 MRPL47 TWF1 MAP2K7 SCD VTA1 GJA4 DNAJC12 TTLL10 PLPBP RIOX2 PPIF DAPP1 OGFOD2 VAMP8 FER PPP1R12A SLC25A19 IBTK ACER3 KLF15 CNTROB RAB26 ETFA RAP1GAP2 TMEM231 GSTM3 PPAN HPGDS AMPD1 AQP4 ISY1 CDC25B TRMT112 RGN ITGA1 GXYLT2 TMEM222 GAS1 DDI2 PCGF1 CCDC87 MRPL15 SRP14 BORCS5 SMYD4 ECI2 RPLP0 RPL23 ARL13B RPS21 SNAP29 PPIL4 HSPE1 CTSV CCDC92 GRB2 JOSD1 PGS1 PIP4K2A FBLN2 SLC22A15 ASPDH SAV1 SRSF9 CNKSR2 CDC50A CDK12 LRP6 DIP2C NAA50 PRKACB GLUL PPP4R2 TAF9B EDIL3 STAM GLDC PCMT1 STX7 TSPEAR XRCC1 PXMP4 GCSH PPP1R42 USP47 RXRG CYP4V2 CDK15 TAF11 LMF2 ELAC2 MIGA1 SMC1B COL6A3 CASR DVL2 CCNT2 CPEB2 ADAMTSL3 MRPL45 PTPRH PITX2 SEC61G RPP21 ERCC3 ANKZF1 CA14 PLA2G4A GZF1 GCC2 SUV39H2 COASY BPNT1 TIMM44 APTX TMOD2 ZZZ3 CDK2 SLC36A4 SCAND3
Column: 41598_2023_47429_MOESM2_ESM.xlsx-Supplemental_Table_32-Unnamed_23
Caption: on the previously estimated genome size of 602 Mb (± 173 Mb))22 (Supplemental Table **S1**)  Supplementary Tables

Genes (492): RCC1 TANGO6 KIAA1958 DUS3L NDUFB8 JRKL GMPR ATAT1 AMN SYS1 SSTR2 SBSPON SLC66A1 TEX36 WDR31 PAMR1 NCOA2 DDX52 EFHB RASSF2 ETNK2 BSCL2 NR6A1 GLG1 MINDY4 CDIPT GJA10 PAK1IP1 CES5A RPS27A CCT8 NXF1 RNF2 BAAT RET TRAF3IP2 PNPO SLC13A3 RDH12 PTCH1 SNX13 RPL7 TRMT10A YIPF6 CPT1A CLDN14 ABHD16B DAPK1 RHAG DAP3 MAB21L1 DCDC1 ARFRP1 GGT7 FGA PLEKHA8 DAZAP1 TUBGCP4 ABAT NPHP1 RBBP8 GOPC PLG PHF19 SCAF8 RAB11A TSTD1 QSOX1 PYGO2 USP14 SDHAF2 ELOB FBXL20 ORC4 MMADHC TAF13 LYST VPS13A COL22A1 C4BPB TLR10 SETD9 KARS1 ATP2A2 DERL1 SPTBN1 SEMA6A TUBGCP5 ABCG2 TPTE2 TLR5 MED17 MYO19 STK38L KDM2A NAV3 PCNP WDR83 PPIH SLC6A6 BTBD1 SLC23A2 SLC43A3 MGLL TLR6 DHX34 RNF4 CYLD TTN DHPS EPHX1 ARPC4 RPN2 SMU1 PPAN IPO7 PAK1 RTF1 FYN DHX35 PLCG2 LONP2 KLHL23 WNT16 NIT1 AHI1 GSTM3 KBTBD4 RAD18 MIDN NAGLU TNFAIP1 GTF2E2 UGCG ARHGEF6 MDH2 NUP93 BAX PIRT FBL CRK MED29 MTFMT MAPDA ECT2 PATL2 ITIH2 MCF2L UQCC5 CRELD2 LMNTD1 FN1 CSTB SCMH1 TMEM50A DNAH7 PIM1 POFUT1 SLC5A8 NUFIP1 DZIP1L SKP1 RANBP3 NEK8 VPS37B GSTO2 SLC7A5 PIGM RALGPS2 MRPS17 AMFR TPT1 NUCB2 CTSA SMARCB1 CLNS1A SLC35E1 ABCB8 FNBP1 TYW2 RPL27A CBLN4 KLHL13 ALOX5 CCM2 CASP8 SLC35A2 NUDT3 DDX20 TCERG1 ARHGDIB STK39 ROR1 TLN1 RUNDC1 FKBPL P4HB JMJD1C EIF2A SIRT4 MNS1 LSM10 MOSPD2 MYL4 WWOX SOX14 CMIP DNLZ APLF KCNQ5 RANBP9 AKR1A1 ATPSCKMT PTPN1 SRSF7 NOSIP MVD ASH2L MYLK CARHSP1 AASS TMEM11 ACTA2 MTX2 RPS12 BTRC GNA14 TBC1D5 IKBKB DLX1 DBT UBE2G1 BCKDHB TMPRSS11D RERGL CFH MAPK15 BAIAP3 AMN1 NTMT1 ENDOU ANGPT1 KIF6 TAF2 NOP9 LARGE1 FUBP1 DNAJC21 DCP2 PRADC1 SSH2 HEBP2 VWA8 NOVA1 XPO1 SLC35B1 ACP6 OSR2 PDCL SFPQ NBEAL1 LMNB2 GCAT GFPT2 SLCO4A1 ERCC8 RALBP1 DNTTIP1 F13B SLC25A15 SPATA24 ADAT3 PPIB CDH23 CCNT2 PM20D2 VPS54 GEMIN2 MDM2 CDK6 CDC42BPB WDR76 REPS1 HDAC11 KLHL24 PKP4 GNL2 KIDINS220 PCDH19 EIF4G2 RBM4B USP36 MLF1 IMP4 ASAH2 HNF1B ST3GAL2 GHSR MATCAP1 BAHD1 HMGCS1 NMNAT2 MEX3C FLNB PAQR8 CDA STRAP CHEK1 FIBCD1 ACTR1A MOXD1 HTR1A PTPN12 LIPA DTWD1 RABGEF1 DNAJC2 AFG2A SAXO4 FYB1 GCK LANCL1 NSMCE2 SLC35F1 PIR INO80 GON4L MEF2A TUT1 RNFT1 RNF145 STK4 XRRA1 HERC4 CDPF1 CHRNA7 TTC4 SLC25A19 SLC4A3 HOXA3 RARB ACSL6 ADCK1 DNAH11 OTUD5 NRDE2 OSTF1 PSMB3 TMEM179 CDC42 SLC7A2 RHOU MARK2 TMUB2 ITGB6 GSK3A UTP3 CAPN6 GABARAPL2 EIF3K RPS11 NIM1K POLE CLXN HSD11B1L SNF8 CAAP1 SNX25 RILPL1 RPL35 PCBP3 CNOT6L CORIN EIF1AD MIDEAS ADGRV1 KIF2A FCHO2 BET1 NCKIPSD RNF13 PUF60 CCDC170 SVEP1 LPAR1 NUMB PPA2 RAP1B MARS2 SPICE1 PITX2 SPTAN1 ANKRD10 ABCA12 SIM1 KHDRBS3 SNAPC1 GABRR1 CAP1 MVK TSPAN12 MYL9 PPP4R4 ELSPBP1 PLIN5 RPL18 TMCO4 SLC7A9 MYL7 TMX2 SLC52A3 LPCAT3 SCN2A TIMP3 TP53 KLHL28 SPRYD7 TCF7 KANK1 ABCC5 MGAT1 ACER3 PTPRG PTPRO VIM ADGRG1 SOWAHA RBM18 PPP3CA TSR1 WTAP RPL19 LARGE2 DLG5 RNF144B CYP4V2 KIAA1586 PITHD1 PI15 PCMT1 LRP2 TNXB CDC6 ADD1 GRB14 RAP1GAP2 CDK7 GABPA CSDE1 ADAT2 GET4 TTC9B AEN PITRM1 IPMK CUBN PLAT EMG1 ALDH18A1 NUS1 IPO13 PTPRA SIX6 FRY APIP GNPDA2 TAGLN DYNC2I2 ATP5MF SLC20A2 DDX49 MRPS16 ARHGAP6 NAAA GID8 LMBRD2 FGFR1 COPA EDIL3 GALNT10 SNRPE GDF11 PXDNL TMEM209 DYRK3 ENKD1 KXD1 RADIL RECQL DONSON RPUSD2 STARD7
Column: 41598_2023_47429_MOESM2_ESM.xlsx-Supplemental_Table_33-Unnamed_23
Caption: on the previously estimated genome size of 602 Mb (± 173 Mb))22 (Supplemental Table **S1**)  Supplementary Tables

Genes (899): EFR3A ALOX5 FGF4 TDO2 APBA1 PRKACB UNC13C RPL26 COL14A1 CEPT1 AP1G1 SPAG9 ARRB1 PRMT1 HNRNPUL1 GDF11 UBA1 RBMS3 MRPS16 REV1 BTF3L4 FAH FGF16 PTPRO SF1 INSR NME7 RPL22 MNT FCHO2 YAP1 RPL8 MYD88 IGHMBP2 RPS27L MAP2K7 OGDHL HSPG2 RABGGTA FKBP15 EPAS1 RPL24 PINK1 MYH3 KAZN PIK3R3 TNN SLIT3 ALDH18A1 SNAI2 UGP2 NSRP1 KARS1 SRP68 GAS2L1 EIF4A3 NACAD CCNB2 NCOR1 NDUFS7 ISCA1 KLF7 NOX4 TNC AP1M1 TUBA4A AGTR2 PTCH1 TAF9B RCC1 AQR NRBP1 SMC3 FGFR1 MYH10 NDUFS3 SLC30A3 SLC25A4 ADCY9 CREB1 SLC22A5 FOXP2 ATL3 MRPL11 CYP2R1 GSTO2 SLC6A4 CDC27 PARD6B NRXN3 DDX46 PHGDH NDOR1 BMP10 ADAM10 DUOX1 PRKCI OTX2 TLR2 SMARCA2 NDUFB7 SLITRK1 TRIB2 GSS RPL34 RAC1 POLRMT RPS6KB1 NOTCH2 TTN IDH3A POU4F3 KMT5B TRIM71 HSPA4L ARID1B FGF22 NF1 TFDP2 SMAD4 DKC1 UGDH MCTS1 PTPMT1 MRPL17 RGMB SLC25A3 PTPN23 ILK EMC1 CYP27B1 NDUFA10 LDB2 GTF2F1 PKD2 PTEN BMP4 WFS1 GAPDHS RIMS2 IKZF2 KAT5 POLR3A GAS1 FOXH1 TBXT POLR3B NOP58 RBM19 CS ETNK2 PRSS3 TFAP2D CDK5R1 NLGN1 TBXAS1 RASSF2 P4HA2 EIF4EBP2 TNPO1 FOXO3 ORC2 EXT2 FGFR2 SEC23A DNAJC17 PABPC1L SCARB2 ENO1 ECT2 BPTF TOMM22 FCHSD1 NDUFS6 DDX3X SND1 ADCY5 TBX1 VDR SH2B2 CDC14A TNK1 MAT1A AFDN WNT16 TRRAP PEX5 PUF60 METAP2 GPC4 CDKN2AIP GLCE FCF1 PPP1CC RPS27A OXA1L MDM2 MYPN OTOGL RPL10A CSMD3 STX7 BRD8 TTC17 RPS20 TLK2 HSPB1 DCAF1 BMP5 TRAPPC11 SGK1 SMC4 RPL12 EGLN1 RPS17 DDX5 PAX7 EEF1A1 EXOSC5 IPO5 IP6K1 FOXK1 SRCAP XPO1 GTPBP4 ATP6V0C SIGMAR1 POLR2A ERP44 LPXN SNX9 FRMD7 CD81 CLPP KLC4 DDX20 FOXN4 HNRNPA2B1 RTN1 GRB2 ERCC6 TBCE NOSTRIN CNOT8 HMGCS1 RHOA SRSF2 ULK2 HNRNPK MAP2K6 SUCO DOCK5 FGF7 MMP24 TOP1 GAD2 DHH ALPL SKP1 ALG2 PIK3AP1 CLP1 GTF2E2 COLGALT2 CYFIP2 NLK COL1A2 STK4 RARB CCN4 RPS9 NFIB PREB HMGCR MRPL55 DICER1 EPS8 ERBB2 GNAL XPR1 SERPINI1 SENP6 NCBP1 HSPA5 SPTAN1 PPFIA2 DHX37 ERCC2 DDB1 SBF2 RFC3 SYDE2 AK2 WASF3 CCM2 ROBO3 TSC2 SIX1 H2BC3 NDRG1 RAB11A GDF5 PI4K2B TPO INTS2 CIB1 SIX4 KY RAB14 CSPG4 RNF157 CRYAB EIF2B5 PTDSS1 GTF2H1 TUBA1A ATP2B1 RBX1 SHANK2 CREB3L4 TLX1 FGF13 PPP1R16B PDIA3 HYCC1 MCM7 TIMM17A TENT4B PAX5 FRG1 POLR2H KIF1B SDHB H3-3B MTREX ITGA8 ARFIP2 MEGF6 OSR2 FZD5 NCKAP1 GATAD2B SFRP5 PRKAR1A MAP3K1 GHSR FA2H PPP3CA PDHX CELF1 RPS25 MTA2 G6PD H3C13 NCAPG2 STRAP BTF3 CYCS BRPF1 ELOVL7 TAB1 RBL1 SIK2 DDX49 PRKCA DCLK3 SIAH1 SPNS3 NDUFB9 PISD ST7 MAGI2 ACVR2A TARDBP ARHGEF11 DNAJC2 NT5C2 RICTOR DLG3 FZD1 SNX27 RPL18A CHEK1 SRSF4 SYVN1 SLIT2 HSPD1 AP2A2 ASH1L AASDHPPT HNF4A UTRN FIGN HID1 HEMK2 MAPK7 CANT1 PTPRK CARMIL1 CTNNB1 SLC4A8 EIF6 COG5 CARM1 DUSP16 ZW10 ATP6V0A1 ACTA2 KIF26B PIP5K1A EEF1B2 FAU CEP43 SKIL CUBN SIRT1 ABL2 VPS53 QKI ASCC1 PRKAR2B RYK PPM1E TRAPPC8 YBX1 ALDOB KDR DDX51 RASA1 SRF SREK1 LPP PIK3CB ABI2 TBPL1 SCN2A PRDM1 SMURF1 STT3B ARAP3 GAREM1 AGRN MAP4K3 UQCC1 MEF2A SAV1 HSD3B7 FNBP1 SNAP25 IGFALS MCF2 EXTL3 PDE3B DOP1B DDX10 DAB2 ANKRD7 FYN CSK NAT10 SCUBE3 SPHK2 HDAC2 HECA TMCC3 RPTOR TSG101 GLRX5 UNC5B PPARG NDUFAB1 DHX15 SMO CBLB RPL7 ERC1 RUNX2 PRPF40A USP15 EPS15 AMFR GDPD2 ATP9B NOC2L PRP4K ARHGAP17 LAMB1 TPST1 NEDD9 GAMT PUM2 PCGF5 DIS3 SLC8A3 SMAD5 ADAM23 HNF1B UBE2E1 ARHGEF3 DGCR8 ACTR2 PDE2A CDK6 CBX3 PTPN3 NCAPD2 FZD6 STK38L DSPP MRPL23 SLC12A1 CDA SERINC3 TUBA1B KRIT1 RBM27 PRKCQ JMJD6 ATP5F1D RPL10 PAXBP1 EPC2 TSC1 COL4A1 NMT2 TBX3 SDC2 CNTN5 EIF5 CISH SMARCC2 WDR44 RASSF8 SLC25A19 PACSIN2 RPS15A AP2M1 RPS15 CASR RABGEF1 CLTC ARNT BRSK1 CDK11B WDR1 NIP7 NDUFA13 ATRN HCCS SLC12A4 MYF5 FOXF1 RXRG AGO4 CAB39 MED12L TNR CYTH1 TEAD1 MED17 PBRM1 MAPK13 COL5A1 SDHC SESN1 IGF2R UBA2 API5 FOXA2 LRPAP1 NDUFS8 ASCL3 RPL14 CDC42 NR4A2 NAV3 DUSP6 CACTIN PTPN6 SLC49A3 SMARCE1 IRX6 TGFBR2 PDPK1 VANGL1 GNL2 SELENOI DDR2 SUOX SLC1A2 ADSS2 BRAF EIF2S2 TPM1 SEMA3C PDHA1 DVL2 FKBP8 SIX6 ZFYVE9 RPN1 FLT1 SMAP2 PDIA4 ASCL1 SOS2 SNAPC3 CAMKK2 ABT1 KDM6A MALT1 EXOC7 RPS6KA1 JPH1 PLCG2 TMEM131 PHOX2B HEATR5B CDKN1A MAPK10 CCN2 UBR5 ARF1 RAPH1 MPP7 WDR36 PLAA PARS2 GSK3A ITPR2 OMG GRM3 CRLF3 TBL1XR1 ASNS HDAC3 SOCS6 TLR3 THBS1 DYRK1A TIMP3 NDUFA6 CCND1 SMARCA5 BCS1L PLXNA4 FEZ2 QSOX1 TRAIP PCNT IST1 FGFRL1 UBP1 NTN1 KAT2A HS2ST1 HS6ST1 PAK1 RASAL2 TPT1 AMPD1 NF2 EIF4A2 PIAS2 MDH2 CLNS1A TAF1 GREM2 COG2 PROX1 ADGRL2 IGF2BP3 PEX1 ENPP1 LRIG3 DBR1 DCBLD2 PLCB4 FER OPA1 STK10 RPL35A TMPRSS11D NRP1 HCFC1 SUSD2 EPB41L5 PKP4 PLEKHA2 ADD1 EIF4E CSNK1G1 PPP4R3A AAMP IGDCC3 SPAST MKNK1 STX1A ITGB6 CSNK1D SETD2 HGS SOX10 CDH2 RPSA ACOX1 RNF139 HCFC2 LIN54 GLG1 TKT CDK12 WDTC1 PDSS1 MORF4L2 TIMM44 IARS2 EXOC1 TTC19 BAAT HSP90B1 DDX27 VIM NPC1 ZC3H6 FAM32A MYO5C GNA12 ATP8A1 AKT3 NSF HHEX FLVCR1 WRN GUSB RPL30 TGFBRAP1 ATP5PB RTF1 CNOT6L TPTE2 WDR33 DDX24 GSPT1 CLIC5 HIPK3 ATP10A POR OSBPL6 AFG2A NIPBL HNRNPR FSD2 TIMP2 RBBP7 LIMK2 RPL17 KCNA3 CORO7 CIAPIN1 ARFGEF2 CAMK2D USP7 NPEPL1 PBX3 SOD1 UMPS SLC15A2 PAFAH1B1 AVPR1A GBE1 RET PTPRD GSK3B RPL15 ZNF711 RPS14 USP47 CHMP6 MCM2 ATF3 PPP1R12A CAPRIN2 ACVR1C KDM2A CCNT2 TENM2 SLC25A28 HSPA8 BBS1 XYLT2 G3BP2 PFAS UNC5D CHRNA7 RACK1 COG4 KIDINS220 EPHA5 EXOC5 SEMA5A SLC25A42 RBPJ UBE2D1 CADM1 VWA1 POLR2J CCNK WIPI2 UBE2D2 TAF4B TCF7 PTK2 MAP3K9 WWP1 ZNF384 LPIN2 MRPS33 EPN2 APP NOG GUK1 ATP6V1A RPL23A RERG STAT6 HOXB1 BCL11B TAOK2 NOD2 POT1 PAPOLG XRN2 DNM1 PRPF4 PRKCH PEX6 PABPN1L TLN1 FMR1 SLC9A2 FTSJ3 PDHB ASAH1 ABCC5 SCD LARS2 PKD1L2 ANLN DDX54 HPGDS PPA2 MAP3K7 EXOSC10 TRA2B PCSK2 TGFB2 FBXW7 CACNA1C HDLBP EXOC3 FRS3 MYO1B MRPL18 COQ7 SIK3 IGFBP5 SHC1 NDST2 APBB2 AHR AMPH FBXO45 GPAM PPAN MAP2K5 RPL11 RAB1A RRP1B CHRNA1 PARP1 CUL1 LATS1 NEDD4L RPL36A PPARD FBL HDAC9 SMAD2 ORC1 AVIL TP63 FUT8 BOC CYP4V2 NAF1 SLC68A1 SART3 LMX1B
Column: 41598_2023_47429_MOESM2_ESM.xlsx-Supplemental_Table_34-Unnamed_23
Caption: on the previously estimated genome size of 602 Mb (± 173 Mb))22 (Supplemental Table **S1**)  Supplementary Tables

Genes (379): NME7 SULT1C2 ERBB2 AKT3 POR PIK3C2A FGF22 RPTOR SERPINI1 DENND4C GABRR1 ALDOB TSC2 PKLR AKR1A1 FOXO3 HSD17B4 HNF1B FRS3 SHC1 KEAP1 FZD1 AURKA ETS1 CTNNB1 NR4A2 HCN1 SLC6A4 TBL1XR1 THBS1 MFGE8 FOXA2 NDST2 ECE2 HMGCS1 SLC30A3 GLI3 PDK4 SCP2 ASH2L ATP6V1A CCNE1 PCSK2 SFTPD CISH CPB2 PTPN6 VDR BCO1 PLD2 TPO GATA3 GCK PPARG SLC34A1 IGSF10 NCOA6 AGTR2 NR2F2 GNAT3 INSR FDXR CYP4B1 HMBS PARP1 DOK1 ENPP1 HSP90AA1 EDNRB MDM2 PDE5A PTPRK TBC1D1 SLC9A2 ADCY5 GPAM AACS KDR SORBS1 HHEX VIM PRKAR1A PLCG2 SLIT2 ROBO3 PCK1 ALAS1 SLC29A3 SLCO1C1 GSK3B PDPK1 PLOD2 TFAP4 PIK3AP1 PIK3CB PRSS37 TLR2 LATS1 SMAD2 HMOX2 APEX1 CARHSP1 MAT1A CRK HCLS1 SLC27A4 ISL1 PDX1 PCSK7 TGFBR2 CHST9 CAMK2D MEF2A RPL24 SNRPB CYP27B1 ENO1 SLC5A8 PAM HNF4A ATP6V1G1 GSTM3 RERG FYN ATP6V0A1 CBLB BRAF GRB2 TIMP4 PRKCA AVPR1A ATP2A2 SLC22A5 CCND1 ABCC5 ASS1 SMARCC2 HDAC9 RAB8A TLR9 PDE3B GBA1 SERPINA11 NEDD9 SCARB2 PRKACB CSK EPAS1 SFRP5 C2CD5 HSP90AB1 CDK6 MMP19 NPC1 OGA ADCY9 EIF4G3 EIF4EBP2 CFAP45 CASP7 NCK2 PIK3R1 MYO5C SOX30 TBXAS1 PLCD4 TXN GFPT2 TGFB2 WDTC1 PLAT SLC18A2 SRF PAQR8 SGK1 PLCB4 PLEKHA2 GATM HSD3B7 SCAP TIMP3 JAK1 TLR3 SIK2 CTRL PTPN1 PFKFB3 TMPRSS9 GCLC NME1 DDO COL1A2 CEACAM1 TAT GDF11 EDIL3 AK2 CHST10 RACK1 NOTCH2 PIAS2 SOS2 SIRT1 PTPRA PTH1R SI BBS1 NCF2 ASNS GCNT1 MMP9 PIK3R4 IRS4 PRKAR2B GRB14 CYP2R1 MELTF CRHR2 LPXN HSD17B10 SPHK2 PRDM2 BAAT CYP26B1 PPARD OTOGL TXN2 ABCB11 GSTM4 ZNF106 NR1H4 ATF3 EZH1 CDK17 RIMS2 PIK3R3 FSD2 INPPL1 PRKAB1 CBR3 SNAP25 MMP2 PTCH1 CRHR1 FDX1 ADAM23 YY1 STX1A ACTA2 F7 STARD3 TNR ARSB REL MMP13 ALPL HSPD1 GSK3A VAMP3 H3-3B SSTR2 HOXA13 RPS6 DUOX1 PAX5 PRKCI FGFR1 CHDH EIF2B5 SLC25A33 CAB39 ALDH9A1 PPIF ATP6V0C MMP24 ARNT CALML3 AQP4 RAPGEF4 ACVR1C BRD8 LPIN2 LNPEP RETSAT STRN3 ENPEP EP300 AHR BCHE ABCG1 TBX3 PKM RPL8 WNT16 ADRA2B SCHIP1 RBBP5 LONP1 CTSB TUB ABCC1 RET TSC1 DGAT1 CCNA2 PLA2G1B DPEP1 ATP6V1B2 ITGB6 CORIN NPR3 GAS2L1 RPS6KB1 SLIT3 GNB2 ACAT1 SRD5A3 GNAL CTNNA1 ANGPT1 CALR EIF6 DBH GNRHR TOP2B CACNA1C CDO1 GGH EIF2AK3 MAPK10 ESRRG SLC2A2 ACVR2A TNC RHOA STXBP3 NTM PLA2G4A DHH OGT KAT2A UCP2 FER FHL2 PTK2 ATP2B1 RXRG PAK1 BMP4 ACSL6 STAT6 NR1D1 NKX6-1 STXBP4 UQCRFS1 APPL1 EIF4E SH2B2 SCD ABCA12 CA4 RARB PTEN SLC2A8 CRYAB GRN CASP8 SLCO4A1 ELOVL4 DLC1 NR6A1 JMJD1C QDPR TIE1 GHSR PRKCQ PPAT TRIM24 FBN1
Column: 41598_2023_47429_MOESM2_ESM.xlsx-Supplemental_Table_35-Unnamed_23
Caption: on the previously estimated genome size of 602 Mb (± 173 Mb))22 (Supplemental Table **S1**)  Supplementary Tables

Genes (391): PCYT1A SMC1B ACTA2 DCAF1 TFDP2 CCNK SMC3 H2BC3 SMARCA2 DHH PRP4K ELOB ADSS2 KMT2A CIB1 HNF1B HYCC1 GPS1 ATP6V0A1 NDUFB7 NACAD SLC25A4 ANLN SRCAP ITK SLIT3 HNF4A MMP24 ARID1B MCM3 UBE2D1 ITGA8 RBBP5 CHSY1 SIX4 TOP1 DDX10 PAX7 WDR5 ANKRD7 MED12L RPS13 ERBB2 HSPA4L GJB1 PLEKHA2 SNAPC3 CCNA2 ABI2 DSPP TNIK RNF157 GTF2F1 HNRNPR RAB5A MCF2 MTREX SRP68 STRN3 CACTIN GLI3 COG2 SOX2 ARID2 FOXF1 SMARCA5 MARK2 ECT2 DACH1 CLPP RAD21 POLE2 SLC35A3 GINS2 ANGPT1 UPF3A HSD17B4 MCM2 RPS27A RPL19 PLA2G4A BMP4 DONSON TPST1 MMP19 KIF4A PHPT1 SOD1 CDT1 GUK1 NCKAP1 DHX15 NTN1 POLR2B YBX1 CBX3 UPF1 SPNS3 TSLIG1 LGR6 PUF60 ADAMTS9 CAT NOC2L SNRPB MOCS3 CCNE1 ORC2 DDX6 MGST1 YJU2 LDB2 ARRB1 ZIC4 ATF3 ERP44 CTNNB1 LAMB1 SF3A2 FZD1 NCBP1 WNT2B CKAP5 DROSHA TENT4B TRA2B UCKL1 PRPF4 PKD2 PAK1 RPTOR MAPK10 RPSA UBE2D2 SLC25A3 MYH10 CSNK1G1 PRPF8 PAXBP1 SFRP5 RACGAP1 PRKCI CSMD3 SIK2 POLR2H OSR2 NOP58 COLGALT2 SMAD5 HNRNPA2B1 FYN CPNE8 GNAL SMARCC2 RARB RAB27A PAPOLG RUNX2 DGCR8 ATP6V0C GIT2 RCC1 NKX6-1 NLK CNOT8 CDK12 TCF4 BTF3L4 ROBO3 RBM19 CNOT3 SF1 LIN54 RAB6B FOXA2 TLR9 NDUFS7 RACK1 RPL23A PABPC1L GSTO2 GNL2 PPP4R3A NAF1 GATAD2B GAPDHS NCAPG2 RET ZNF384 PDPK1 FOXO3 AHR RPL21 MECOM TBX3 DMRTA2 MMP13 NOTCH2 NOSTRIN PTCH1 ARF1 GSK3B PRIM2 EIF2S2 DDX46 ZNF711 RBPJ RPL7A MRPL23 HSP90AB1 NIPBL RPL31 POLR3A FZD6 ATP10A RTF1 FBL HDHD5 HOXA13 RPL36A SRRM2 STAG1 DDX3X PPP2R3C TFIP11 MAT1A MED17 TCF7 IGSF10 UBA2 CACNA1C ABT1 KDR PTPN23 MORF4L2 RFC3 DOP1B NME1 WNT16 CTNNA1 NIP7 PBX3 RBBP7 TLR5 CCT5 MCM7 CHPF2 ROR1 HSD17B10 KIDINS220 TFAP2D CYFIP2 INTS1 BTF3 ENO1 STAT6 SCARB2 ASH2L NFYC SEMA6A HSP90AA1 USP48 METAP2 SOX10 MTA2 ESPL1 CDC27 B4GALT3 MCM6 UNC5D MYO1C ACVR2A RNF38 WRN RPS23 TENM2 LAMA5 SLC44A2 ORC5 CSDE1 NDC80 CDC23 TGFB2 DMRT2 SF3A3 PBRM1 HMGCS1 RPL11 SMC4 SNRNP70 LFNG TRRAP DDB1 MSH4 CUL1 TLE4 ISL1 DDX24 SUPT5H GATA3 TPM1 MYO1D ZC3H6 ATP9B IDH3A PRDM1 NAPRT HMGCR HDLBP EXOC5 CIRSR SLC39A6 TP63 WASF3 RHOA SCHIP1 U2AF2 NME7 ABCF1 FBXW7 NAT10 TIMM17A COG4 UBE3A MEIS2 HDAC2 POLG DNAAF11 SNRNP200 KDM6A SERPINI1 TCERG1 KANK1 UBR5 FZD5 SKP1 SRSF4 SLIT2 ASB1 TLN1 EIF2B5 AKR1A1 PDHA1 AGO4 HSD3B7 CLP1 PPP1R16B RYK CBR3 TAF4B SRSF9 POLR2J SLC20A2 SMARCE1 SNW1 ITGA6 MSH2 DICER1 CCND1 DLX1 RAC1 ITGB6 PIAS2 LMNB2 EIF4A3 IKZF5 FLVCR1 RBX1 SMO CCNB3 PARD6B CDK6 UNC5B DVL2 ACVR1C AK2 SRY MAP3K9 ATRX RPS3A GRB2 DDX49 JAG1 SF3B1 NCOA2 ZSWIM8 TAF1 SIRT1 TNR TLR3 PABPN1L
Column: 41598_2023_47429_MOESM2_ESM.xlsx-Supplemental_Table_36-Unnamed_23
Caption: on the previously estimated genome size of 602 Mb (± 173 Mb))22 (Supplemental Table **S1**)  Supplementary Tables

Paper: PMC10686999 (part 3 of 4)
